Paper: PMC4366362
Source: Rummagene, which extracts columns of genes from supplementary tables. Genes are given as human symbols even where the study used another organism, and not in the table's order.

Column: v1.xml-Table_1-Humanprotein
Genes (9): ABCB7, BOLA3, FDX2, GLRX5, IBA57, ISCU, NFS1, NFU1, NUBPL

Column: v1.xml-Table_2-Human_protein
Genes (18): ABCB7, BOLA3, CIAO1, CIAPIN1, GFER, GLRX5, HSCB, IBA57, ISCA1, ISCA2, ISCU, MMS19, NDOR1, NFS1, NFU1, NUBP1, NUBP2, NUBPL
